Source: Rummagene, which extracts columns of genes from supplementary tables. Genes are given as human symbols even where the study used another organism, and not in the table's order.

Genes (8): MT-ND2 MT-ND5 MT-ATP6 C2 MT-ND4 MT-ND3 MT-ND6 MT-ND1
Column: mmr-21-01-0201.nxml--Gene
Caption: the mtDNA genomes. Sequence analysis of the mtDNA PCR products revealed 32 genetic polymorphisms (**Table III**)  Sequence analysis of mitochondrial DNA mutations in a Han Chinese family with maternally inherited Leber's hereditary optic neuropathyD-loop12S rRNA16S rRNAND1ND2tRNAAlaCO1CO2ATP6ND3ND4ND5ND6Cyt b

Paper: PMC6896293
